Paper: PMC11968080
Gene lists read by software from the paper's tables and supplementary files (Rummagene). Names were converted to human gene symbols, whatever the organism studied; row order is not kept.

Column: NIHMS2042924-supplement-supplement.pdf-10-GENE
Genes (34): ADAM17, AGR2, AIRE, ALG6, ALG8, ANGPTL3, AP1S1, APOB, ARX, CARD11, CARMIL2, CD55, CYBB, DEF6, DGAT1, DKC1, EGFR, ELANE, EPCAM, FOXP3, GUCY2C, IKBKG, IL10RA, IL10RB, IL2RA, KMT2D, LCT, LIPA, LRBA, MALT1, MPI, MTTP, MVK, MYO5B

Column: NIHMS2042924-supplement-supplement.pdf-11-NCF2
Genes (32): NEUROG3, NFKBIA, PARN, PCSK1, PERCC1, PLVAP, RFX6, RIPK1, RNF31, RTEL1, SAR1B, SBDS, SI, SKIC2, SKIC3, SLC10A2, SLC26A3, SLC39A4, SLC51B, SLC5A1, SLC7A7, SLC9A3, SLCO2A1, SPINT2, STX3, STXBP2, TERT, TINF2, TMPRSS15, TNFAIP3, TREH, TTC7A

Column: NIHMS2042924-supplement-supplement.pdf-12-Unnamed_0
Genes (5): UBR1, UNC45A, WAS, WNT2B, XIAP

Column: NIHMS2042924-supplement-supp_table_8.xlsx-Variant_Summary_table-Gene
Genes (24): ADAM17, CARMIL2, CD55, DGAT1, EPCAM, IL10RA, MALT1, MYO5B, NEUROG3, PCSK1, PERCC1, PLVAP, RIPK1, SI, SKIC2, SKIC3, SLC5A1, SLC9A3, SPINT2, STXBP2, TMPRSS15, TTC7A, WNT2B, XIAP

Column: NIHMS2042924-supplement-supp_table_10.xlsx-BFDR-01-Gene_Symbol
Genes (103): ACTR3, ALDOA, ALG13, ARHGAP11A, AURKA, BAG6, BBS2, C8orf33, CABLES1, CCDC92, CCT2, CCT3, CCT4, CCT5, CCT7, CCT8, CDC20, CDCA2, CEBPZ, CEP104, DDX31, DHX33, DONSON, DYNC2I2, ECT2, ESF1, ETFB, EXOSC1, EXOSC6, FDPS, FIBP, FLII, FSAF1, GRWD1, GTSE1, HELZ, HSPA2, HSPBP1, HUWE1, KIZ, KNOP1, KRIT1, KRR1, LRIF1, MCM3AP, MCTS1, ME1, METTL18, MLF2, MLLT11, MPHOSPH9, MSTO1, MTR, NBR1, NOB1, NOC3L, NOC4L, NOL10, NOL8, NOP14, NPM1, NUDT19, PDCL3, PES1, PFDN1, PFDN2, PFDN4, PFDN5, PFDN6, POLR3A, POLR3C, PPP4R1, QSER1, RBM19, REXO4, RPL3, RPS27A, RRP1B, SALL2, SDAD1, SH2B2, SNX17, SQSTM1, SRFBP1, SS18L2, TAB2, TMEM160, TRMT6, TXNDC9, UBL4A, UFD1, URB1, USP36, UTP14A, UVSSA, VBP1, VCPIP1, WDR6, WDR89, YEATS2, ZNF106, ZNF281, ZNF507

Column: NIHMS2042924-supplement-supp_table_11.xlsx-BFDR_01-Gene_Symbol
Genes (104): ACTB, ACTBL2, AIP, AKAP10, ALMS1, ANKRD52, AP1G1, APMAP, APPL2, ARFGAP3, ARHGAP12, ARHGAP29, ARHGAP5, ARHGDIA, ATP5MF, BCLAF3, CACYBP, CAPN7, CARMIL1, CARS1, CCDC85C, CCZ1B, CEP192, CHUK, CLIC1, CTTNBP2NL, CUL2, CYB5B, DEF8, DEPDC1B, DGKH, DNAJC7, DPH7, ECD, EXOC7, FAM135A, FKBP5, FYCO1, GINS4, GLE1, GPN1, GPSM2, HS1BP3, IFT20, KLHL9, LMAN1, LOC102724560, MAP4K5, MAPKAP1, MARF1, MOB3A, MON1A, MYCBP, NCKAP5L, NDE1, NDUFA8, NFKB1, NISCH, NOTCH2, NUDCD2, OSCP1, PACSIN2, PEDS1-UBE2V1, PGK1, PIK3C3, PIKFYVE, PLEKHA1, PLEKHG1, PLEKHM3, PPID, PPP1R13L, PPP3CA, PTAR1, R3HCC1L, RAB4A, REXO2, RIMKLA, RMC1, RNPEP, RPS17, SBDS, SEPTIN3, SEPTIN8, SH3GL2, SH3PXD2B, SIPA1L2, SIRT2, SMN1, SMYD4, SNX11, SNX29, SPAG1, STAT2, STON1, SUGT1, TAGLN3, TCHP, TMX1, TNK1, TOMM34, UAP1, URI1, VCPIP1, VPS45
